Gene lists read by software from the paper's tables and supplementary files (Rummagene). Names were converted to human gene symbols, whatever the organism studied; row order is not kept.

Genes (18): AATF, ANKFN1, APPBP2, C17orf67, CCDC182, DYNLL2, INTS2, LPO, MPO, PCTP, PPM1E, RAD51C, RNF43, SEPTIN4, SMG8, TEX14, TRIM25, TSPOAP1
Column: pgen.1008197.s015.xlsx-S3_Table-ens_GeneName
Caption: those with an intergenic or intronic location, and those leading to a synonymous mutation (**S3 Table**)  A subset of 61 variants displaying complete or near segregation with phenotypes.Intergenic, intronic and synonymous coding variants were excluded. Column L indicates the distance to the closest SNP that associates with the phenotype.(XLSX)  Click here for additional data file

Genes (68): AATF, ACACA, AKAP1, ANKFN1, APPBP2, BCAS3, BRIP1, C17orf67, C17orf78, CA4, CCDC182, CHCT1, CLTC, COIL, CUEDC1, DGKE, DHRS11, DHX40, DUSP14, DYNLL2, GDPD1, GGNBP2, HEATR6, HNF1B, HSF5, INTS2, LHX1, LPO, MED13, MKS1, MPO, MRM1, MRPS23, MTMR4, MYO19, NOG, OR4D1, PCTP, PIGW, PPM1D, PPM1E, PRR11, PTRH2, RAD51C, RNF43, RNFT1, RPL37A, RPS6KB1, SCPEP1, SEPTIN4, SKA2, SRSF1, SUPT4H1, SYNRG, TADA2A, TBX2, TBX4, TEX14, TMEM100, TRIM25, TRIM37, TSPOAP1, TUBD1, USP32, VEZF1, VMP1, YPEL2, ZNHIT3
Column: pgen.1008197.s014.xlsx-S2_Table-ens_GeneName
Caption: comparison with the CanFam3.1 annotation. Altogether we found 30197 unique variants in 21140 positions (**S2 Table**)  Position of 30197 sequence variants, their predicted functional effect and distribution between cases and controls.(XLSX)  Click here for additional data file

Paper: PMC6668854
